Gene lists read by software from the paper's tables and supplementary files (Rummagene). Names were converted to human gene symbols, whatever the organism studied; row order is not kept.

Genes (7): EPCAM, MLH1, MLH3, MSH2, MSH3, MSH6, PMS2
Column: Table_1.xlsx-Sheet1-Supplementary_Table_1_Total_germline_variants_per_MMR_gene_across_the_FNMTC_cohort
Caption: across all eight MMR genes (MSH2, MLH1, MSH6, PMS2, MLH3, MSH3, PMS1, and EPCAM; **Supplementary Table 1**)  Click here for additional data file

Paper: PMC8315151
